Paper: PMC12223086
Source: Rummagene, which extracts columns of genes from supplementary tables. Genes are given as human symbols even where the study used another organism, and not in the table's order.

Column: 41598_2025_Article_8012.nxml-Table_3-Gene
Genes (9): AGXT, CHM, CPS1, CYP21A2, DMD, F8, PCDH15, RYR1, SLC22A5

Column: 41598_2025_Article_8012.nxml-Table_4-Gene
Genes (10): ATP7B, DMD, GAA, GALT, GJB2, HBB, PAH, PKHD1, PTS, SLC26A4

Column: 41598_2025_8012_MOESM1_ESM.xlsx-S1-Table_S1_List_of_genes_and_diseases_in_the_ECS_panel
Genes (485): ABCA3, ABCB11, ABCC6, ABCC8, ABCD1, ABCD4, ACAD9, ACADM, ACADS, ACADSB, ACADVL, ACAT1, ACE, ACOX1, ACSF3, ADA, ADAMTS2, ADGRG1, ADK, AFF2, AGA, AGL, AGPS, AGXT, AHCY, AHI1, AIPL1, AIRE, ALDH3A2, ALDH4A1, ALDOB, ALG6, ALMS1, ALPL, AMT, ANO10, AP1S2, APTX, AQP2, ARG1, ARL13B, ARSA, ARSB, ARSL, ARX, ASL, ASNS, ASPA, ASPM, ASS1, ATM, ATP6V0A4, ATP6V1B1, ATP7A, ATP7B, ATP8B1, ATRX, BBS1, BBS10, BBS12, BBS2, BCKDHA, BCKDHB, BCS1L, BLM, BRWD3, BSCL2, BSND, BTD, CAPN3, CASQ2, CBS, CC2D2A, CCDC39, CCDC88C, CD40LG, CDAN1, CDH23, CDHR1, CEP290, CERKL, CFTR, CHM, CHRNE, CHRNG, CHST6, CIITA, CLCN1, CLN3, CLN5, CLN6, CLN8, CLRN1, CNGA1, CNGB1, COL1A2, COL27A1, COL4A3, COL4A4, COL4A5, COL7A1, CPAP, CPS1, CPT1A, CPT2, CRB1, CTNS, CTSK, CUL4B, CYBA, CYBB, CYP11A1, CYP11B1, CYP11B2, CYP17A1, CYP19A1, CYP1B1, CYP21A2, CYP27A1, CYP27B1, DBT, DCLRE1C, DCX, DHCR7, DHDDS, DLD, DLG3, DMD, DNAAF19, DNAH5, DNAI1, DNAI2, DNAL1, DOK7, DPYD, DPYS, DSP, DUOX2, DUOXA2, DYNC2H1, DYSF, EDA, EIF2AK3, EIF2B5, ELP1, EMD, ERCC2, ERCC6, ERCC8, ESCO2, ETFA, ETFB, ETFDH, ETHE1, EVC, EVC2, EXOSC3, EYS, F11, F2, F5, F7, F8, F9, FAH, FAM161A, FANCA, FANCC, FANCG, FGD1, FH, FKBP10, FKRP, FKTN, FMR1, FTCD, FTSJ1, FXN, G6PC1, G6PD, GAA, GALC, GALE, GALK1, GALNS, GALT, GAMT, GBA1, GBE1, GCDH, GDAP1, GFM1, GJB1, GJB2, GJB6, GLA, GLB1, GLDC, GLE1, GNE, GNPTAB, GNPTG, GNS, GP1BA, GP9, GPR143, GRHPR, GRIP1, GUCY2D, GUSB, HADHA, HAX1, HBA1, HBA2, HBB, HEXA, HEXB, HGD, HGSNAT, HJV, HLCS, HMGCL, HOGA1, HPRT1, HPS1, HPS3, HSD17B3, HSD17B4, HSD3B2, HYAL1, HYLS1, IDH3B, IDS, IDUA, IL1RAPL1, IL2RG, IL36RN, ILDR1, IVD, IYD, JAK3, KCNJ11, KDM5C, L1CAM, LAMA2, LAMA3, LAMB3, LAMC2, LCA5, LDLRAP1, LHX3, LIFR, LIPA, LMBRD1, LOXHD1, LPL, LRBA, LRP2, LRP5, LRPPRC, LYST, MAN2B1, MCCC1, MCCC2, MCEE, MCOLN1, MCPH1, MED17, MEFV, MESP2, MFSD8, MID1, MKKS, MKS1, MLC1, MMAA, MMAB, MMACHC, MMADHC, MMUT, MOCS1, MPI, MPL, MPV17, MTFMT, MTHFR, MTM1, MTMR2, MTRR, MTTP, MVK, MYH2, MYO15A, MYO7A, NAGA, NAGLU, NAGS, NBN, NDP, NDRG1, NDUFAF5, NDUFS6, NEB, NPC1, NPC2, NPHP1, NPHP3, NPHP4, NPHS1, NPHS2, NR0B1, NR2E3, NTRK1, OAT, OCA2, OCRL, ODAD3, OPA3, OPHN1, OTC, OTOF, OXCT1, P3H1, PAH, PAK3, PANK2, PC, PCCA, PCCB, PCDH15, PDE6A, PDHA1, PDHB, PEX1, PEX10, PEX12, PEX2, PEX6, PEX7, PFKM, PGK1, PHF8, PHGDH, PKHD1, PLA2G6, PLG, PLOD1, PLP1, PMM2, POLG, POLR1C, POLR3A, POMGNT1, POMT1, POMT2, PORCN, POU3F4, PPT1, PQBP1, PRF1, PRKRA, PROP1, PROS1, PRPS1, PSAP, PTS, PUS1, PYGM, QDPR, RAB23, RAG1, RAG2, RAPSN, RARS2, RAX, RDH12, RNASEH2B, RP2, RPE65, RPGR, RPGRIP1L, RS1, RTEL1, RYR1, SACS, SAMHD1, SCNN1A, SCNN1B, SCNN1G, SCO2, SEPSECS, SERPINA1, SERPINF1, SGCA, SGCB, SGCD, SGCG, SGSH, SH2D1A, SH3TC2, SKIC3, SLC12A3, SLC12A6, SLC16A2, SLC17A5, SLC19A3, SLC22A5, SLC25A13, SLC25A15, SLC25A20, SLC26A2, SLC26A3, SLC26A4, SLC35A3, SLC37A4, SLC39A4, SLC45A2, SLC46A1, SLC4A11, SLC5A5, SLC6A19, SLC6A8, SLC7A14, SLC7A7, SMARCAL1, SMN1, SMPD1, SPG11, SPG7, SPINK5, SRD5A2, ST3GAL5, STAR, SUMF1, SURF1, SYN1, TAT, TBX19, TCIRG1, TECPR2, TF, TFR2, TG, TGM1, TH, THOC2, TMC1, TMEM216, TMEM67, TPO, TPP1, TPRN, TRDN, TRIM32, TRIM37, TRIOBP, TRMU, TSFM, TSHB, TTPA, TYMP, TYR, UGT1A1, UNC13D, UPB1, UPF3B, USH1C, USH1G, USH2A, VPS13A, VPS13B, VPS45, VRK1, VSX2, VWF, WAS, WDR62, WFS1, WHRN, WRN, XPA, XPC, ZDHHC9, ZFYVE26, ZNF711

Column: 41598_2025_8012_MOESM1_ESM.xlsx-S3-Table_S3_Idenetifed_pathogenic_likely_pathogenic_genes_and_variants; 41598_2025_8012_MOESM1_ESM.xlsx-S4-Table_S4_Mutation_frequency_of_genes_in_the_ECS_panel
Genes (298): ABCB11, ABCC6, ABCC8, ABCD4, ACAD9, ACADM, ACADS, ACADSB, ACADVL, ACE, ADA, ADAMTS2, ADGRG1, AGA, AGL, AGXT, AHI1, ALDH3A2, ALDH4A1, ALDOB, ALG6, ALMS1, ALPL, APTX, ARG1, ARSA, ARSB, ASL, ASNS, ASPA, ASPM, ASS1, ATM, ATP6V0A4, ATP6V1B1, ATP7B, ATP8B1, BBS1, BBS10, BBS12, BBS2, BCKDHA, BCKDHB, BCS1L, BLM, BSCL2, BSND, BTD, CAPN3, CBS, CC2D2A, CCDC39, CDAN1, CDH23, CEP290, CERKL, CFTR, CHM, CHRNE, CHST6, CLCN1, CLN3, CLN5, CNGA1, CNGB1, COL1A2, COL27A1, COL4A3, COL4A4, COL7A1, CPAP, CPS1, CPT1A, CPT2, CRB1, CTNS, CYBA, CYP11A1, CYP11B1, CYP11B2, CYP17A1, CYP1B1, CYP21A2, CYP27A1, CYP27B1, DBT, DCLRE1C, DHCR7, DMD, DNAH5, DOK7, DPYD, DPYS, DSP, DUOX2, DUOXA2, DYSF, EIF2AK3, ELP1, ERCC2, ERCC6, ERCC8, ETFA, ETFDH, ETHE1, EVC, EVC2, EYS, F11, F5, F7, F8, FAH, FAM161A, FANCA, FANCG, FH, FKBP10, FKRP, FKTN, FMR1, FTCD, FXN, G6PC1, G6PD, GAA, GALC, GALE, GALK1, GALNS, GALT, GAMT, GBA1, GBE1, GCDH, GFM1, GJB2, GLB1, GLDC, GNE, GNPTAB, GNPTG, GRHPR, GRIP1, HBA2, HBB, HEXB, HGSNAT, HJV, HLCS, HOGA1, HPS1, HPS3, HSD17B3, IDUA, IL36RN, ILDR1, IVD, LAMA2, LAMB3, LAMC2, LCA5, LIPA, LOXHD1, LPL, LRBA, LRP2, MAN2B1, MCCC1, MCCC2, MCPH1, MED17, MEFV, MFSD8, MKS1, MLC1, MMAB, MMACHC, MMUT, MPI, MPL, MPV17, MTHFR, MTMR2, MTRR, MVK, MYH2, MYO15A, MYO7A, NAGLU, NBN, NEB, NPC1, NPHP1, NPHP4, NPHS1, NPHS2, NR2E3, NTRK1, OAT, OCA2, OTOF, P3H1, PAH, PANK2, PC, PCCA, PCCB, PCDH15, PDE6A, PEX1, PEX10, PEX12, PEX2, PHGDH, PKHD1, PLA2G6, PLOD1, PMM2, POLG, POLR3A, POMGNT1, POMT1, POMT2, PRF1, PROP1, PTS, PUS1, PYGM, QDPR, RAG1, RAPSN, RARS2, RDH12, RPE65, RPGRIP1L, RTEL1, RYR1, SACS, SCO2, SERPINA1, SERPINF1, SGCB, SGSH, SH3TC2, SKIC3, SLC12A3, SLC17A5, SLC19A3, SLC22A5, SLC25A13, SLC25A15, SLC25A20, SLC26A2, SLC26A4, SLC37A4, SLC39A4, SLC45A2, SLC4A11, SLC5A5, SLC6A19, SLC7A7, SMARCAL1, SMN1, SPG11, SPG7, SPINK5, SRD5A2, STAR, SUMF1, SURF1, TCIRG1, TG, TGM1, TH, TMEM67, TPO, TPP1, TRDN, TRIM37, TRIOBP, TSFM, TYMP, TYR, UGT1A1, UNC13D, UPB1, USH2A, VPS13B, VRK1, VSX2, VWF, WDR62, WFS1, WRN, XPA, XPC, ZFYVE26

Column: 41598_2025_8012_MOESM1_ESM.xlsx-S5-Unnamed_1
Genes (6): ATP6V0A4, ATP7B, CYP21A2, DUOX2, PAH, USH2A

Column: 41598_2025_8012_MOESM1_ESM.xlsx-S9-Table_S9_Variants_found_in_at-risk_couples_and_female_carriers_of_X-linked_conditions
Genes (11): AGXT, CHM, CPS1, CYP21A2, DMD, F8, G6PD, GJB2, PCDH15, RYR1, SLC22A5

Column: 41598_2025_8012_MOESM1_ESM.xlsx-S10-Table_S10_Variants_excluded_or_mostly_excluded_in_this_study
Genes (8): CFTR, CYP21A2, GALC, GJB2, IL36RN, MTHFR, OCA2, UGT1A1
